Gene lists read by software from the paper's tables and supplementary files (Rummagene). Names were converted to human gene symbols, whatever the organism studied; row order is not kept.

Genes (15): APOA1, APOA2, APOA4, APOB, APOC1, APOC2, APOC3, APOC4, APOD, APOE, APOF, APOH, APOL1, APOM, LPA
Column: JEV2-11-e12281-s001.docx-5-Proteins
Caption: EVs for varied downstream applications with different merits and limitations, which summarized in Table **S1**  Figure S1. XPS spectra of (a) UiO‐66‐NH2 and (b) EV‐FISHER. Figure S2. Fluorescence spectrum of UiO‐66‐NH2 before and after the addition of PSDC under the excitation at 328 nm. Figure S3. Mass spectrum analysis of ligand NH2‐BDC, HEPES buffer, and supernatant from EV‐FISHER. The peak 179.86 represented ligand NH2‐BDC, and peaks 236.94 and 236.92 represented HEPES. Figure S4. Size distribution of UiO‐66‐NH2 and EV‐FISHER in 45 days. Figure S5. Image of (a) UiO‐66‐NH2 and (b) EV‐FISHER in HEPES buffer under 2 h incubation. Figure S6. The lipid probes Cy5‐DNA‐CHO (red) bind to model EVs (green) derived from MDA‐MB‐231 cells characterized by super‐resolution microscopy. (Scale bar: 2 μm). Figure S7. (a) Size distribution and (a) zeta potential analysis of synthesized liposomes. Figure S8. TEM pictures of (a) liposome and (b‐d) Liposomes@EV‐FISHER complexes. Figure S9. (a,b) TEM images of EVs@EV‐FISHER complexes. Red arrows in the pictures indicated the captured EVs. Figure S10. (a‐d) AFM images of EVs@EV‐FISHER complexes. Green arrows in the pictures indicated the captured EVs. Figure S11. TEM images of immunogold@EVs@EV‐FISHER complexes. The captured EVs were labelled with (a) CD63, (b) CD9 and (c) GPC‐1 immunogold, respectively. Red arrows in the pictures represented the binding immunogold on the surface of EVs. Figure S12. (a) Particles analysis of model EVs samples isolated by UiO‐66‐NH2. Particles analysis of (b) HEPES buffer and (c) cleavage buffer. Figure S13. Size distribution of the isolated model EVs by (a‐i) PSDC1@MOF to PSDC9@MOF. Figure S14. TEM images of EVs derived from (a) RBC and (b) fibroblast cells L929. Nanoparticles tracking analysis of (c) RBC and (d) L929 derived EVs isolated by EV‐FISHER. (e) The isolation efficiency of EV‐FISHER using RBC and L929 cells derived EVs as source material, respectively (n = 5). Figure S15. (a,b) TEM images of model EVs isolated by EV‐FISHER. Figure S16. Confocal images of MDA‐MB‐231 cells treated with model EVs (stained with PKH67) isolated by EV‐FISHER (scale bar: 20 μm). Figure S17. Flow cytometry analysis of CD9 EVs isolated by UC and EV‐FISHER, respectively (n = 3). Figure S18. Repeatability of the EVs isolation efficiency on EV‐FISHER over seven days. Figure S19. Western blot analysis of plasma EVs isolated by EV‐FISHER. Figure S20. Comparative analysis of EV cargo proteins isolated by EV‐FISHER, UC and SEC, respectively. The Venn diagram shows the overlap among proteomic data from three types of EVs isolation methods. Figure S21. The apolipoprotein analysis of EVs isolated by EV‐FISHER, UC, and SEC, respectively. Table S1. The methods that applied for plasma EVs isolation [2‐12]. Table S2. The timetable of each step for EVs isolation by EV‐FISHER. Table S3. DNA sequences used in the paper were referred to a previous report [13] with modification to fit this design. Table S4. ICP‐MS [...]

Paper: PMC9676503
